Paper: PMC4467124
Gene lists read by software from the paper's tables and supplementary files (Rummagene). Names were converted to human gene symbols, whatever the organism studied; row order is not kept.

Column: oncotarget-06-4920-s002.xls-Suppl_Table_3-Unnamed_5
Caption: list of all genes, which expression correlates with miR-27a expression in OS clinical samples (**Supplementary Table 3**)
Genes (96): BRSK1 RNF38 ING1 KANSL1L RAB4A RAB3GAP1 KLF9 PCGF5 TAFA5 IKZF4 ZBTB47 FNIP1 ARK2C KAT6B CHD7 NHEJ1 ASAH1 C1QTNF3 PCIF1 RAD23B SP1 PPDPF TRIM9 ARID1A CYLD SDC3 ECM2 CNOT3 IFIH1 CHST14 VPS37B THEM4 HELB WIPF2 ANKRD50 GNAQ UBE2E3 AFAP1 MEX3C SAFB HNRNPA0 TGIF1 CTBP1 AKT3 CNR1 SREBF2 TBCB ZNF397 SEMA6A PDLIM7 WDR72 SIGMAR1 PRELP FOXS1 WNK1 MOXD1 DEF8 SPTAN1 FSCN1 ANK3 MGAT4A MED1 BAG5 FMOD ZNF652 CPXM1 CBX5 PAK2 TAGLN HEXIM1 TMEM43 SESTD1 PCDHB14 CPEB2 TNS1 ACTR3B BRD3 AP4E1 ZNF362 PRRC2B RFK PDZRN3 TPD52L1 ELMO1 UBTF TMLHE TNRC6B ARL17B DDAH1 GPM6B HNRNPUL1 PTMS PPP2R1A GOLGA2 EIF1 FAM133A
